Paper: PMC10286240 (part 4 of 4)
Source: Rummagene, which extracts columns of genes from supplementary tables. Genes are given as human symbols even where the study used another organism, and not in the table's order.

Column: Table_1.XLSX-Table_5-miRNA_AND_HUBGNES
Caption: Bioconductor package in R software. The datasets were analyzed individually and identified the DEGs (**Supplementary Tables S1**)  Click here for additional data file
Genes (24): ACTB AKT1 ALB BDNF CAV1 CD4 CDC42 CDH1 DLG4 EGF EGFR FN1 GAPDH GFAP GNB1 HSPA8 ITGB1 MAPK8 PSMD2 RBX1 RUNX2 SRC TP53 VAMP2

Column: Table_1.XLSX-Table_6-Degree
Caption: Bioconductor package in R software. The datasets were analyzed individually and identified the DEGs (**Supplementary Tables S1**)  Click here for additional data file
Genes (23): ACTB AKT1 ALB BDNF CAV1 CD4 CDC42 CDH1 DLG4 EGF EGFR FN1 GFAP GNB1 HSPA8 ITGB1 MAPK8 PSMD2 RBX1 RUNX2 SRC TP53 VAMP2

Column: Table_1.XLSX-Table_6-Betweenness; Table_1.XLSX-Table_6-Stress
Caption: Bioconductor package in R software. The datasets were analyzed individually and identified the DEGs (**Supplementary Tables S1**)  Click here for additional data file
Genes (19): ACTB AKT1 BDNF CAV1 CD4 CDC42 CDH1 DLG4 EGF EGFR FN1 GFAP GNB1 HSPA8 ITGB1 MAPK8 RUNX2 SRC VAMP2

Column: Table_1.XLSX-Table_8-HUBGENES_AND_DRUG_INTERACTION
Caption: Bioconductor package in R software. The datasets were analyzed individually and identified the DEGs (**Supplementary Tables S1**)  Click here for additional data file
Genes (24): ACTB ALB BDNF CAV1 CD4 CDC42 CDH1 DLG4 EGF EGFR FN1 GAPDH GFAP GNB1 HSPA8 INS ITGA2B ITGB1 MAPK8 PSMD2 RBX1 RUNX2 SRC VAMP2
